Paper: PMC12583542
Gene lists read by software from the paper's tables and supplementary files (Rummagene). Names were converted to human gene symbols, whatever the organism studied; row order is not kept.

Column: 41467_2025_65783_MOESM3_ESM.xlsx-Suppl_Data_7-Unnamed_1
Genes (18): BRAF, CTNNB1, DDR2, EGFR, ERBB2, FGFR1, FGFR2, FGFR3, IDH1, KEAP1, KRAS, MAP2K1, MET, NRAS, PIK3CA, PTEN, STK11, TP53
